Source: Rummagene, which extracts columns of genes from supplementary tables. Genes are given as human symbols even where the study used another organism, and not in the table's order.

Genes (6): APC BCL2 MMP2 PCNA SATB1 TP53
Column: pone.0047902.s003.pdf-0-Primary_antibody
Caption: cell, SATB1, P53, PCNA, Bcl-2, MMP-2, NF-κB, Cyclin D1 and APC is given in **Table S1**  Primary Antibody Details. (PDF)  Click here for additional data file

Paper: PMC3543436
